Paper: PMC10243107
Gene lists read by software from the paper's tables and supplementary files (Rummagene). Names were converted to human gene symbols, whatever the organism studied; row order is not kept.

Column: pr2c00803_si_004.xlsx-Sheet1-Unnamed_8
Caption: pr2c00803_si_004.xlsx
Genes (1604): A1BG A2M AARS1 ABCB1 ABCE1 ABCG2 ABHD14B ACAA1 ACAA2 ACADM ACADVL ACAT1 ACAT2 ACE ACE2 ACLY ACO1 ACO2 ACOT13 ACOT7 ACOX1 ACP1 ACSL1 ACSL3 ACSL5 ACTB ACTC1 ACTG1 ACTN1 ACTN2 ACTN3 ACTN4 ACTR1A ACTR2 ACTR3 ACY1 ADA ADAMDEC1 ADAR ADH1C ADH5 ADIPOQ ADSL ADSS2 AEBP1 AFM AGA AGL AGPS AGR2 AGT AHCY AHSA1 AHSG AIFM1 AIMP1 AIMP2 AK1 AK3 AKR1A1 AKR1B1 AKR1B10 AKR1C3 AKR7A2 ALAD ALB ALDH18A1 ALDH1A1 ALDH1B1 ALDH2 ALDH3A2 ALDH7A1 ALDH9A1 ALDOA ALDOC ALOX5 ALOX5AP ALPI ALPL AMBP AMY2A ANG ANGPTL4 ANK1 ANKRD22 ANP32A ANPEP ANXA1 ANXA11 ANXA13 ANXA2 ANXA3 ANXA4 ANXA5 ANXA6 ANXA7 AP1B1 AP2A2 AP3D1 AP3M2 APBB1IP APCS APEH APEX1 APMAP APOA1 APOA2 APOA4 APOB APOC1 APOC2 APOC3 APOD APOE APOF APOH APOL3 APOM APP APRT ARAP1 ARCN1 ARF3 ARF4 ARF5 ARF6 ARG1 ARHGAP1 ARHGAP15 ARHGAP9 ARHGDIA ARHGDIB ARHGEF1 ARL6IP5 ARL8A ARPC1B ARPC2 ARPC3 ARPC4 ARPC5 ARPC5L ARSA ASAH1 ASAH2 ASPN ASS1 ATAD3A ATG7 ATIC ATP1A1 ATP1B1 ATP1B3 ATP2A1 ATP2A2 ATP2A3 ATP5F1A ATP5F1B ATP5F1C ATP5ME ATP5MF ATP5MG ATP5PB ATP5PD ATP5PO ATP6V0A1 ATP6V0D1 ATP6V1A ATP6V1E1 ATP6V1G1 ATRN AZGP1 AZU1 BASP1 BCCIP BGN BKGD BLMH BLVRA BLVRB BPGM BPI BPNT1 BRIX1 BROX BSG BST1 BTN1A1 BUD31 BZW2 C1QB C1QC C1R C1RL C1S C2 C3 C4A C4BPA C4BPB C5 C6 C7 C8A C8B C8G C9 CA1 CA12 CA2 CA4 CAB39 CACYBP CALM2 CALR CALU CAMK2D CAMP CAND1 CANT1 CANX CAP1 CAPG CAPN1 CAPNS1 CAPZA1 CAPZB CARM1 CARS1 CASP1 CASP3 CASP4 CASP6 CAT CBR1 CBX3 CCAR2 CCDC80 CCL15 CCL20 CCT2 CCT3 CCT4 CCT5 CCT6A CCT7 CCT8 CD14 CD177 CD36 CD44 CD47 CD59 CD5L CD63 CD9 CDA CDC37 CDC42 CDC50A CDH1 CDH17 CDHR2 CDHR5 CDK1 CEACAM1 CEACAM5 CEACAM7 CEACAM8 CEL CELA2A CELA3B CELF1 CEMIP CENPV CFB CFD CFH CFHR2 CFHR4 CFI CFL1 CFP CHCHD3 CHI3L1 CHIT1 CHMP4B CIB1 CKAP4 CKB CKM CKMT1B CKMT2 CLC CLCA1 CLCA4 CLDN6 CLEC11A CLIC1 CLIC4 CLPS CLRN3 CLTC CLU CMPK1 CNDP2 CNFN CNN2 COL12A1 COL15A1 COL18A1 COL4A1 COL4A2 COL6A1 COL6A2 COL6A3 COMT COPA COPB1 COPB2 COPE COPG1 COPS8 CORO1A CORO1C CORO7 COX20 COX4I1 COX6B1 COX7A2 CP CPA1 CPA2 CPB1 CPB2 CPM CPN1 CPN2 CPNE1 CPNE2 CPNE3 CPO CPOX CPPED1 CPQ CPS1 CPT1A CREG1 CRP CRYL1 CRYZ CS CSE1L CSRP1 CST3 CSTB CTBP2 CTNNA1 CTNNB1 CTNND1 CTRB1 CTRC CTRL CTSA CTSB CTSC CTSD CTSG CTSH CTSS CTSZ CUBN CUTA CUZD1 CXCL12 CXCR2 CYB5B CYB5R3 CYBA CYBB CYC1 CYCS CYFIP1 CYP4F3 DAD1 DARS1 DARS2 DBNL DCN DCPS DCXR DDAH2 DDOST DDT DDX17 DDX19B DDX21 DDX39A DDX3X DDX6 DECR1 DEFA4 DEFA5 DEFB4B DEK DES DHCR7 DHRS11 DHRS7 DHX15 DHX9 DLAT DLD DLST DMBT1 DNAJA1 DNAJB1 DNASE1 DNM2 DNPEP DNPH1 DOCK4 DOK3 DPEP1 DPM3 DPP3 DPP4 DPP9 DPYSL2 DSP DYNC1H1 DYNLL1 DYNLL2 DYSF ECHS1 ECM1 EEF1A1 EEF1B2 EEF1D EEF1G EEF2 EFEMP1 EFHD2 EHD1 EHD4 EIF2S1 EIF2S2 EIF2S3 EIF3A EIF3B EIF3C EIF3E EIF3I EIF3L EIF3M EIF4A1 EIF4A2 EIF4A3 EIF4E EIF5A EIF6 ELANE ELOC EMC2 EMILIN1 EML4 ENO1 ENO2 ENO3 ENPEP ENPP2 ENPP7 ENTPD8 EPB41L2 EPB42 EPCAM EPDR1 EPHX1 EPPK1 EPRS1 EPS8L3 EPX ERAP1 ERLIN1 ERMP1 ERO1A ERP29 ERP44 ESD ESYT1 ETF1 ETFA ETFB ETHE1 EZR F10 F11 F11R F12 F13B F2 F5 F9 FABP1 FABP6 FAH FAHD1 FAM151A FAM3D FARSA FARSB FASN FBLL1 FBLN1 FBLN2 FBN1 FBP1 FBXO6 FBXO7 FCER1G FCGBP FCGR3A FCN3 FDPS FERMT3 FETUB FGA FGB FGG FGR FH FHL1 FHL3 FKBP4 FKBP5 FLII FLNA FLNB FLNC FLOT1 FLOT2 FMNL1 FN1 FOLH1 FPR1 FRK FSCN1 FTCD FTH1 FTL FUCA1 FUT3 G3BP1 G6PD GAA GALM GALNS GALNT3 GANAB GAPDH GART GBA1 GBE1 GC GCA GCLC GCN1 GCNT3 GDA GDI2 GDPD3 GET3 GFM1 GFPT1 GFUS GGH GHITM GLB1 GLIPR2 GLO1 GLOD4 GLRX GLS GLUD1 GM2A GMDS GMFG GMIP GNAI2 GNAI3 GNAS GNB1 GNB2 GNL1 GNS GOT1 GOT2 GP1BB GP2 GPA33 GPD2 GPI GPLD1 GPNMB GPRC5A GPX1 GPX2 GPX3 GPX4 GREM1 GRN GSN GSPT1 GSR GSS GSTK1 GSTM3 GSTO1 GSTP1 GUSB GYG1 GYS1 GZMA H1-0 H1-3 H1-5 H2AC20 H2AC25 H2AZ2 H2BC1 H2BC18 H2BC21 H3-3A HABP2 HADH HADHA HADHB HAL HARS1 HBB HBE1 HCFC1 HCK HDLBP HEXA HEXB HHLA2 HIBADH HK1 HK2 HK3 HKDC1 HLA-A HLA-B HLA-C HLA-DPA1 HLA-DPB1 HLA-DRA HLA-DRB1 HLA-DRB5 HM13 HMGB1 HMGCS2 HNRNPA1 HNRNPA2B1 HNRNPA3 HNRNPC HNRNPD HNRNPF HNRNPH1 HNRNPH2 HNRNPH3 HNRNPK HNRNPL HNRNPM HNRNPR HNRNPU HNRNPUL1 HNRNPUL2 HP HP1BP3 HPX HRG HSD17B10 HSD17B11 HSD17B12 HSD17B4 HSDL2 HSP90AA1 HSP90AB1 HSP90B1 HSPA1A HSPA1L HSPA4 HSPA5 HSPA6 HSPA8 HSPA9 HSPB1 HSPBP1 HSPD1 HSPE1 HSPG2 HSPH1 HTATIP2 HTRA1 HYOU1 IARS1 IARS2 ICAM1 ICAM3 IDH1 IDH2 IDH3A IDH3B IDH3G IFI16 IFITM3 IGFALS IGLL1 IGLL5 IL4I1 ILF2 ILK IMMT IMPDH2 INF2 INPP5D IPO5 IQGAP1 IQGAP2 ISYNA1 ITGA2 ITGA2B ITGA6 ITGAM ITGB1 ITGB2 ITGB4 ITIH1 ITIH2 ITIH3 ITIH4 ITLN1 ITLN2 JCHAIN JUP KARS1 KHDRBS1 KIF5B KLC1 KLHL41 KLK1 KLKB1 KNG1 KPNA2 KPNB1 KRT1 KRT10 KRT16 KRT18 KRT19 KRT2 KRT36 KRT6A KRT8 KRT84 KRT9 LACTB2 LAMC1 LAMP1 LAMP2 LAP3 LARS1 LASP1 LBP LBR LCN2 LCP1 LCT LDB3 LDHA LDHB LGALS1 LGALS3 LGALS3BP LGALS4 LGALS9 LGMN LIPF LMAN1 LMAN2 LMNA LMNB1 LMNB2 LONP1 LOXL2 LPCAT2 LPO LPP LRG1 LRPPRC LRRC59 LSM8 LTA4H LTF LUM LXN LYPLA1 LYZ MACROD1 MACROH2A1 MAGT1 MAL2 MAN1A1 MAN2B1 MAOA MAP1S MAP2K2 MAPK1 MAPK14 MARCKSL1 MARCO MAT2B MATR3 MAVS MCCC2 MCEMP1 MCU MDH1 MDH2 ME2 MEMO1 MEP1A MEP1B MET METTL1 MFAP2 MFGE8 MGAM MGAT1 MGLL MGST2 MGST3 MIF MLEC MMAB MME MMP1 MMP12 MMP2 MMP8 MMP9 MNDA MOB1B MOGS MPC2 MPO MPST MRPL3 MRPS23 MRPS27 MSN MT-ATP6 MT-CO2 MT-CYB MTCH2 MTHFD1 MTTP MUC1 MUC13 MUC2 MUC5AC MUC5B MUC6 MVP MXRA5 MYADM MYBPC1 MYDGF MYH1 MYH14 MYH2 MYH3 MYH4 MYH6 MYH7 MYH8 MYH9 MYL1 MYL10 MYL11 MYL12B MYL6 MYL9 MYO18A MYO1A MYO1B MYO1C MYO1F MYO5B MYO6 MYOF MYOM1 MYOM2 NAA15 NAALADL1 NAGA NAGK NAGLU NAMPT NANS NAP1L1 NAPA NAPRT NARS1 NCBP1 NCF1 NCF2 NCF4 NCLN NCSTN NDRG1 NDRG3 NDUFA13 NDUFA9 NDUFB10 NDUFB3 NDUFB7 NDUFS1 NDUFS3 NDUFS8 NDUFV1 NELFB NHLRC3 NIBAN1 NIBAN2 NID1 NIPSNAP2 NIT1 NIT2 NLRC4 NME2 NME3 NNMT NNT NOMO1 NONO NOP56 NOP58 NOX1 NPC2 NPEPL1 NPEPPS NPM1 NPTN NRBP1 NSF NSUN2 NT5E NUCLEOLIN NUDT5 NUMA1 NUP133 NUP160 NXN OAF OAT OGDHL OLA1 OLFM4 ORM1 OSTC OSTF1 OTUB1 OTULINL OXSR1 P4HA1 P4HB PA2G4 PABPC1 PADI2 PADI4 PAFAH1B1 PAFAH1B2 PAFAH1B3 PAICS PAK2 PAPSS2 PARK7 PARP1 PARP4 PARVB PBDC1 PCBP1 PCBP2 PCK2 PCMT1 PCNA PCOLCE PCSK9 PDCD6 PDCD6IP PDIA3 PDIA4 PDIA6 PDK3 PDLIM5 PDLIM7 PDPK1 PDS5B PDXK PEBP1 PEPD PF4 PFKFB2 PFKL PFKM PFKP PFN1 PGA5 PGAM1 PGAM5 PGC PGD PGK1 PGLS PGLYRP1 PGLYRP2 PGM1 PHB1 PHB2 PIGK PIGR PIP PIP4K2A PITHD1 PKM PKP3 PLA2G1B PLA2G2A PLB1 PLBD1 PLBD2 PLCG2 PLEC PLEK PLEKHO2 PLG PLIN2 PLIN3 PLOD1 PLP1 PLP2 PLS1 PLS3 PLSCR1 PLTP PLXDC2 PML PMM2 PNLIP PNLIPRP2 PNP PNPT1 PON1 POR POSTN PPA1 PPA2 PPIA PPIB PPP1CA PPP1CB PPP1R7 PPP2CB PPP2R1A PPP2R2A PPP3CB PPP5C PPP6C PRDX1 PRDX2 PRDX3 PRDX4 PRDX5 PRDX6 PRELP PREP PRG2 PRG3 PRG4 PRKAR1A PRKAR2B PRKCA PRKCSH PRKDC PRMT1 PROS1 PRPF19 PRPS2 PRPSAP1 PRSS2 PRSS23 PRSS8 PRTN3 PSAP PSAT1 PSCA PSMA1 PSMA2 PSMA3 PSMA4 PSMA5 PSMA6 PSMA7 PSMB1 PSMB10 PSMB2 PSMB3 PSMB8 PSMB9 PSMC1 PSMC2 PSMC3 PSMC4 PSMC5 PSMC6 PSMD1 PSMD11 PSMD12 PSMD13 PSMD14 PSMD2 PSMD3 PSMD5 PSMD6 PSMD7 PSMD8 PSME1 PSME2 PSPC1 PTBP1 PTBP3 PTDSS1 PTGES2 PTGES3 PTGS2 PTPN6 PTPRC PTTG1IP PTX3 PXDN PYCR1 PYGB PYGL PYGM PZP QDPR QSOX1 RAB10 RAB11A RAB14 RAB18 RAB1A RAB1B RAB21 RAB25 RAB27A RAB2A RAB31 RAB32 RAB3D RAB5B RAB5C RAB6A RAB7A RAB8A RABGGTA RABGGTB RAC1 RAC2 RACK1 RAF1 RALY RAN RANBP2 RAP1B RAP2B RARRES2 RARS1 RBM14 RBM39 RBP4 RCC2 REG1A REG1B REG3A REG4 RETN RHOA RHOC RHOG RNASE2 RNASE3 RNASE4 RNASET2 RNH1 RNPEP RP2 RPA1 RPIA RPL10 RPL10A RPL11 RPL12 RPL13 RPL13A RPL14 RPL17 RPL18 RPL18A RPL21 RPL22 RPL23 RPL24 RPL27A RPL28 RPL3 RPL30 RPL31 RPL32 RPL34 RPL35 RPL38 RPL4 RPL5 RPL6 RPL7 RPL7A RPL9 RPLP0 RPLP1 RPLP2 RPN1 RPN2 RPS10 RPS11 RPS12 RPS13 RPS14 RPS15A RPS16 RPS17 RPS18 RPS2 RPS20 RPS23 RPS24 RPS25 RPS26 RPS27 RPS3 RPS3A RPS4X RPS5 RPS6KA1 RPS7 RPS8 RPS9 RPSA RRBP1 RSL1D1 RTN3 RTN4 RUVBL1 RUVBL2 S100A10 S100A11 S100A12 S100A14 S100A4 S100A6 S100A7 S100A8 S100A9 S100P SAA1 SAA4 SAE1 SAMM50 SAR1A SBDS SCARB2 SCFD1 SCN2A SCYL1 SDCBP SDHA SDHB SEC13 SEC22B SEC23A SEC61A1 SEC61B SELENBP1 SEPTIN11 SEPTIN7 SEPTIN9 SERPINA1 SERPINA10 SERPINA3 SERPINA4 SERPINA5 SERPINA6 SERPINA7 SERPINB1 SERPINB10 SERPINB3 SERPINB4 SERPINB6 SERPINC1 SERPIND1 SERPINE1 SERPINE2 SERPINF1 SERPINF2 SERPING1 SERPINH1 SERPINI2 SF3B1 SF3B3 SF3B6 SFN SFPQ SFXN1 SGSH SH3BGRL SHBG SHMT1 SHMT2 SI SIAE SIGLEC5 SIRPA SLC12A1 SLC16A3 SLC25A1 SLC25A10 SLC25A11 SLC25A12 SLC25A13 SLC25A24 SLC25A3 SLC25A4 SLC25A43 SLC25A5 SLC25A6 SLC26A2 SLC26A3 SLC2A1 SLC2A3 SLC2A5 SLC37A2 SLC3A1 SLC3A2 SLC44A1 SLC44A4 SLC4A1 SLC5A1 SLC75A1 SLK SMARCA5 SMCHD1 SMPDL3A SMPDL3B SMR3B SMU1 SNAP23 SND1 SNRNP70 SNRPD1 SNRPD2 SNRPD3 SNRPE SNU13 SNX2 SNX6 SOD1 SOD2 SOD3 SORD SPARC SPCS3 SPINT2 SPPL2A SPR SPTA1 SPTAN1 SPTB SPTBN1 SQOR SRC SRI SRP68 SRPRA SRSF6 SSB SSR1 SSR4 ST13 ST14 STAT1 STAT3 STAT5B STIM1 STIP1 STK4 STOM STOML2 STT3A STX7 STXBP2 SUCLA2 SUCLG1 SUCLG2 SUGT1 SULT1A1 SUMO4 SURF4 SYNCRIP SYPL1 TAGLN TAGLN2 TALDO1 TAP1 TAP2 TAPBP TARDBP TARS1 TBXAS1 TCAP TCIRG1 TCP1 TECR TES TF TFF2 TFF3 TFRC TGFB1I1 TGFBI TGM1 TGM2 TGM3 THBS1 THBS2 THEM6 THEMIS2 THOP1 THY1 TIMP1 TIMP3 TJP2 TKT TLN1 TM9SF4 TMBIM6 TMCO1 TMED10 TMED7 TMED9 TMEM109 TMEM256 TMEM33 TMEM43 TMPRSS15 TMPRSS2 TMPRSS6 TMX1 TNC TNFAIP6 TNFRSF6B TNNC1 TNNT1 TNPO1 TOLLIP TOM1 TOMM22 TOMM40 TOMM70 TOP2B TOR1AIP1 TPD52L2 TPI1 TPM1 TPM2 TPM3 TPM4 TPMT TPP1 TPP2 TPSG1 TPT1 TRAF3IP2 TRAP1 TRAPPC3 TREH TRIM25 TRIM28 TRMT112 TSN TSNAX TSPAN1 TSPAN8 TST TTC38 TTLL12 TTN TTR TUBA1A TUBA1C TUBA4A TUBB TUBB3 TUBB4B TUFM TXN TXNDC5 TXNRD1 TYMP UAP1 UBA1 UBA2 UBA3 UBA52 UBA6 UBE2D3 UBE2L3 UBE2M UBE2N UBR4 UCHL3 UGDH UGGT1 UGP2 UGT2B17 UNC13D UNC45A UPF1 UQCRB UQCRC1 UQCRC2 UQCRH UQCRQ UROC1 USO1 USP14 USP5 USP7 VAMP3 VAMP7 VAMP8 VAPA VARS1 VASP VAT1 VAV1 VCAN VCL VCP VDAC1 VDAC2 VDAC3 VIL1 VIM VKORC1 VKORC1L1 VNN1 VNN2 VPS29 VPS35 VPS4B VTN VWF WARS1 WDR1 WDR36 XDH XPNPEP1 XPNPEP2 XPO1 XPO5 XRCC5 XRCC6 XRN2 YARS1 YWHAB YWHAE YWHAG YWHAH YWHAQ YWHAZ ZG16 ZZEF1
